Paper: PMC10804618
Source: Rummagene, which extracts columns of genes from supplementary tables. Genes are given as human symbols even where the study used another organism, and not in the table's order.

Column: 12920_2023_1786_MOESM1_ESM.pdf-0-Unnamed_0
Genes (49): ABCD1, ADGRV1, ANKRD11, ATRX, BSND, CDC14A, CISD2, COCH, COL4A5, CRTAP, DIAPH3, DSPP, EHMT1, ERCC8, FGF3, FLNA, GAB1, GJA1, GNAI3, GSTP1, HOXA1, HSPA1L, ILDR1, KCNQ4, LMX1A, MARVELD2, MYO15A, NDRG1, OFD1, P2RX2, PCNA, PEX12, PEX5, PLOD3, POLR1C, PROKR2, RAF1, RPGR, SEMA3E, SLC17A8, SLC44A4, SMARCB1, SOX2, SUCLG1, THOC1, TMPRSS3, TRIOBP, TXNL4A, USH2A

Column: 12920_2023_1786_MOESM1_ESM.pdf-0-Unnamed_1
Genes (49): ABHD12, AIFM1, AP1S1, BCAP31, BTD, CDH23, CLCN7, COL11A1, COL4A6, CRYM, DLX5, DVL1, ELAC2, ESPN, FGF8, FLNB, GALE, GJB1, GPC3, GSTT1, HOXA11, HSPA2, IRX5, KITLG, LOXHD1, MASP1, MYO1A, NEFL, OPA1, P3H1, PDE1C, PEX13, PEX6, PLP1, POLR1D, PRPS1, RDX, RPS6KA3, SERAC1, SLC19A2, SLC4A11, SMPX, SOX9, SYNE4, THRB, TMPRSS4, TRMU, TYMP, VHL

Column: 12920_2023_1786_MOESM1_ESM.pdf-0-Unnamed_2
Genes (50): ABHD5, AK2, ARSL, BCOR, CABP2, CEACAM16, CLCNKA, COL11A2, COL9A1, DCDC2, DMP1, ECM1, ELMOD3, ESRP1, FGF9, FLVCR2, GATA3, GJB2, GPSM2, GUCY2D, HOXA2, IARS2, ITM2B, KRT9, LRP2, MCM2, MITF, MYO1E, NELL2, OSBPL2, PABPN1, PDSS1, PEX14, PEX7, PMP22, POU3F4, PRRX1, RECQL4, RRM2B, SERPINB6, SLC22A4, SLC52A2, SNAI2, SPARC, TBC1D24, TIMM8A, TNC, TSHZ1, TYR, WBP2

Column: 12920_2023_1786_MOESM1_ESM.pdf-0-Unnamed_3
Genes (50): ACTB, ALX4, ATP2B2, BEAN1, CCDC50, CHSY1, CLIC5, COL2A1, COLEC11, DHODH, DNAJC17, EDNRA, EPS8L2, EYA4, FGFR3, FREM1, GDF6, GLYAT, GRXCR2, HGF, HSD17B10, IFNLR1, KCNE1, LHFPL5, MAF, MFN2, MSRB3, MYO7A, NOG, OTOF, PAX3, PEX1, PEX2, PJVK, POLD1, PPIP5K2, PTPRR, RNASEH1, SALL4, SETBP1, SLC26A5, SLITRK6, SOD2, ST3GAL5, TCOF1, TMEM126A, TNFSF11, TUBB4B, UQCC2, XPNPEP3

Column: 12920_2023_1786_MOESM1_ESM.pdf-0-Unnamed_4
Genes (50): ACTG1, AMER1, ATP6V1B1, BMP1, CD151, CIB2, CLPP, COL4A3, COQ6, DIABLO, DNAJC3, EDNRB, ERAL1, FAT4, FKBP10, FUCA1, GFER, GMPPA, GSC, HMX1, HSD17B4, IGF1, KCNJ10, LHX3, MAN2B1, MGP, MYH14, NARS2, NOP56, OTOG, PCDH15, PEX10, PEX26, PLCB4, POLG, PQBP1, RAB23, RNASET2, SCO1, SIX1, SLC29A3, SMAD4, SOST, STRC, TECTA, TMEM132E, TP63, TWIST1, USH1C, YAP1

Column: 12920_2023_1786_MOESM1_ESM.pdf-0-Unnamed_5
Genes (48): ADCY1, ANKH, ATP6V1B2, BRAF, CD164, CIDEA, CLRN1, COL4A4, COX6B1, DIAPH1, DNMT1, EFTUD2, ERCC6, FGF10, FKBP14, FXN, GIPC3, GMPPB, GSDME, HOMER2, HSPA1A, IL13, KCNQ1, LMNA, MANBA, MYH9, NDP, NSD1, OTOGL, PCDH9, PEX11B, PEX3, PLEKHM1, POLG2, PROK2, RAB40AL, ROR1, SEC23A, SIX5, SLC33A1, SMARCA4, SOX10, SUCLA2, TFAP2A, TMIE, TPRN, TWNK, USH1G
